Paper: PMC11897891
Gene lists read by software from the paper's tables and supplementary files (Rummagene). Names were converted to human gene symbols, whatever the organism studied; row order is not kept.

Column: skaf018.nxml-Table_3-Gene3; skaf018.nxml-Table_9-Item3
Genes (6): NOD1 NOD2 SLC26A3 TJP1 TLR2 TLR4
